Source: Rummagene, which extracts columns of genes from supplementary tables. Genes are given as human symbols even where the study used another organism, and not in the table's order.

Genes (7): PIK3CA, ERBB2, BRAF, APC, NRAS, KRAS, SMO
Column: ijms-25-11071.nxml-Table_2-Gene

Paper: PMC11507460
